Gene lists read by software from the paper's tables and supplementary files (Rummagene). Names were converted to human gene symbols, whatever the organism studied; row order is not kept.

Genes (5): RPS13 RPS17 RPS19 RPS20 RPS5
Column: supp_M112.019562_mcp.M112.019562-1.pdf-5-Unnamed_3
Caption: Supplemental figures and tables

Paper: PMC3518124
